Paper: PMC6443703
Gene lists read by software from the paper's tables and supplementary files (Rummagene). Names were converted to human gene symbols, whatever the organism studied; row order is not kept.

Column: 41467_2019_9458_MOESM1_ESM.docx-1-Gene
Caption: As the parents of Patient **1**  Supplementary Information
Genes (24): ADAMTS18, ADAT1, BCAR1, CFDP1, CHST5, CHST6, CLEC3A, CNTNAP4, CTRB1, CTRB2, GABARAPL2, KARS1, LDHD, MON1B, NUDT7, SYCE1L, TERF2IP, TMEM170A, TMEM231, VAT1L, WDR59, WWOX, ZFP1, ZNRF1
